Gene lists read by software from the paper's tables and supplementary files (Rummagene). Names were converted to human gene symbols, whatever the organism studied; row order is not kept.

Genes (5): STAT1, STAT2, STAT3, STAT4, STAT6
Column: bsr-39-bsr20181695.nxml--STATs; bsr-39-bsr20181695.nxml--STAT_members
Caption: subtypes (intestinal, mixed, and diffuse types) and pathological types (papillary adenocarcinoma and tubular adenocarcinoma) (**Table 2**)  Comparison of transcription expression of STATs family members between different subtypes of GC and normal tissues via OncomineSTAT1STAT2STAT3STAT4STAT5aSTAT5bSTAT6

Paper: PMC6488950
